Paper: PMC10598242
Gene lists read by software from the paper's tables and supplementary files (Rummagene). Names were converted to human gene symbols, whatever the organism studied; row order is not kept.

Column: nihms-1933915.nxml--Gene_name
Caption: that the top 50 most upregulated genes in MP41 and MP46 were quite similar (**Table 1**)  Genes consistently in top 50 up- or downregulated in UM models vs. NMHAGLRTRPM2-ASPRAME*MT1MASB11KLHL30NRN1TRPM2CCSER1RASGRP3*HIF3AHOXA9//HOXA10PAQR5LMX1BHOXA11EPHA4HOXC4//HOXC5//HOXC6IGLL3PLINC00482PLCB4*PNLDC1MAL2TTC39ASERPINB9P1LINC01531RAPGEF4*CACNA2D2EPHA8TWIST1LRRN2PITX2CYP26B1ITGB2LTKGABRA3MGAT4AHAS2ZNF667GFRA3ABCA8SCN1BPMEPA1FAM19A5HS3ST1MGMT
Genes (37): TRPM2, GFRA3, TWIST1, RAPGEF4, HOXA11, ABCA8, HAS2, HIF3A, KLHL30, NRN1, TTC39A, PITX2, PMEPA1, MGMT, GABRA3, LMX1B, CYP26B1, MT1M, MAL2, LTK, EPHA8, ITGB2, MGAT4A, EPHA4, PAQR5, SCN1B, PNLDC1, CCSER1, CACNA2D2, PLCB4, ZNF667, PRAME, HS3ST1, LRRN2, ASB11, TAFA5, RASGRP3

Column: NIHMS1933915-supplement-3.xlsx-Supp_table_2-Unnamed_6
Caption: UM are in agreement with previous characterization of PDX and cells.21 Tables S1 and **S2**
Genes (138): SFTPA2, RFPL2, HNRNPD, NBPF10, KIF14, RHPN1, LRRK2, PRAMEF11, FRG2B, FCGR3A, MUC6, DYNAP, UNC13A, PRSS1, PRSS3, POSTN, PARP4, CR1, AHNAK2, RMND1, ZNF141, ANKRD36, TOM1L1, USH2A, ABCA12, RUMY4, ANKRD20A1, PRAMEF2, NF1, SLC35B3, AQP7, FRG2C, TWIST1, MTCH2, ZNF443, SLIT1, POTED, CDRT15, FNBP4, CDH11, CYP2F1, ERVV-2, TAS2R31, KLHL32, OR2T8, CTBP2, PABPC3, FCGBP, ZNF717, GOLGA6C, TRERF1, NPEPPS, WDR89, GNAQ, CDC27, FAM131C, ZNF417, LVRN, CNTNAP3B, DGKB, TOP3B, TTC28, GOLGA8A, HERC2, CLSTN1, MSH5, HLA-DRB1, LEFTY1, LMO7, DPP4, MUC12, NCOR1, PGAP4, ZNF98, CTDSP2, DYSF, PTGFRN, TMBIM4, VCF2, OR8B3, POTEE, ZNF587, FLII, MYO18B, CPNE8, VPS50, NBPF1, NPS, GYPE, ZSWIM2, SACM1L, SGSM2, GOLGA6A, SEMA3E, BEND3, DCHS2, BCR, SLC35E2B, MUC4, NEK8, TAS2R30, TYRO3, FLG, CTAGE9, MUC16, MEP1B, POTEG, ZDHHC11, MARCHF7, USP15, SEMG2, KCNJ12, CACNA1B, MRPL9, FRG1, SLC25A5, KRTAP10-6, AQP12A, PRAMEF1, PPP5C, PKHD1L1, OR2L3, GXYLT1, HLA-DQA1, RRP1, CWC22, CABP5, FBXW10, USP6, SYNJ1, AK2, HLA-B, TAS2R19, ZNF91, NBPF9, OR2T2, CLEC18A, RNF17

Column: NIHMS1933915-supplement-3.xlsx-Supp_table_2-Unnamed_37
Caption: UM are in agreement with previous characterization of PDX and cells.21 Tables S1 and **S2**
Genes (138): ANKRD20A1, FAM131C, CDC27, CDH11, TYRO3, FRG2C, NPEPPS, GOLGA8A, PPP5C, DPP4, DGKB, NBPF1, LEFTY1, SLIT1, GOLGA6A, PRSS1, RRP1, AHNAK2, MSH5, NBPF10, FNBP4, TAS2R19, AQP7, ZSWIM2, AQP12A, LMO7, RTP5, MEP1B, CABP5, PKHD1L1, RFPL2, NEK8, GOLGA6C, KCNJ12, ABCA12, CR1, KLHL32, NPS, TOP3B, RNF17, ZNF587, USP15, UNC13A, MUC12, USH2A, FRG1, RMND1, SFTPA2, KIF14, SRGAP2, ZNF98, ANKRD36, CDRT15, TWIST1, MUC16, VPS50, ZNF717, OR8B3, HERC2, FLII, BCR, MYO18B, MRPL9, HNRNPD, RUMY3, ZNF417, BEND3, AK2, CYP2F1, OR2L3, PGAP4, SACM1L, TOM1L1, FRG2B, POTEM, VCF2, SEMG2, ZDHHC11, PABPC3, TRERF1, MUC4, PRAMEF2, TMBIM4, HLA-B, ZNF91, DYNAP, LVRN, GXYLT1, CWC22, CACNA1B, POTEE, USP6, MARCHF7, FBXW10, HLA-DQA1, PRAMEF1, POTED, KRTAP10-6, PRSS3, RHPN1, NBPF9, SYNJ1, DYSF, MUC6, CLEC18A, FCGBP, OR2T2, POSTN, CTDSP2, SEMA3E, CPNE8, LRRK2, CLSTN1, GNAQ, ZNF443, NF1, TAS2R30, PTGFRN, ERVV-2, DCHS2, SGSM2, CTAGE9, MTCH2, PARP4, NCOR1, FCGR3A, PRAMEF11, TTC28, WDR89, CTBP2, TAS2R31, ZNF141, OR2T8, NOTCH2NLA, HLA-DRB1, FLG, SLC25A5, GYPE

Column: NIHMS1933915-supplement-2.xlsx-Supp_table_1-Unnamed_6; NIHMS1933915-supplement-2.xlsx-Supp_table_1-Unnamed_37
Caption: hotspot known in UM are in agreement with previous characterization of PDX and cells.21 **Tables S1**
Genes (105): BAG4, PRSS1, AQP7, ITK, TAS2R19, TMPRSS15, CTBP2, HLA-DRB1, SFTPA2, AHNAK2, CTTNBP2, DEPTOR, SERPINA1, KANSL1, FLG, SFRP4, MUC6, SEC14L3, OR2L3, VPS13B, NEK10, RBMXL1, FRG2B, ERVW-1, ESCO1, DYNAP, CEMIP2, CALCR, TAS2R30, TAS2R31, DNASE2B, MUC4, FRG1, SCGB1C1, COL1A2, ZNF407, GABRB1, PRAMEF11, DEFB107B, FCGBP, HLA-A, ZNF717, NANOG, HLA-DRB5, IGSF3, CFHR3, RPL19, LRBA, OR10G4, BCLAF1, VN1R4, KRT3, MUC16, ZNF454, TAS2R43, TRIM49, OR13C5, KIAA0586, OR2T27, RILP, ZNF318, OR2T8, WDFY3, ITPR1, FRG2C, LAIR2, SH3BP4, IFT70A, TRIM9, ZNF417, ZNF792, HRNR, GNA11, RAG1, CA13, PRAMEF2, FCGR3B, OR10G2, ANKRD36, CREBZF, TPSAB1, LAMC1, CASP5, PCDHA7, OR3A2, MUC5B, PRSS3, PSPH, PTCHD3, UNC13C, MUC21, PABPC3, CDC27, FAM90A1, KLRB1, TIGAR, NBPF10, HLA-DQA2, STRA6, WDR89, FCGR2A, ZDHHC11, MAP2K3, DNAH2, KMT2C
